Paper: PMC10838482
Source: Rummagene, which extracts columns of genes from supplementary tables. Genes are given as human symbols even where the study used another organism, and not in the table's order.

Column: sj-docx-1-anp-10.1177_00048674231201541.docx-1-
Genes (18): RPS16, PSMD1, RPS18, RPS15, RPS29, RPS26, RPS19, RPS27, RPS28, RPS24, FAU, RPS25, RPS17, RPS21, RPS23, RPS20, RPS5, RPS13

Column: sj-docx-1-anp-10.1177_00048674231201541.docx-2-; sj-docx-1-anp-10.1177_00048674231201541.docx-3-
Genes (17): RPS20, RPS28, RPS23, RPS18, RPS5, RPS25, RPS16, RPS26, RPS24, RPS27, RPS29, RPS17, RPS13, RPS21, RPS15, PSMD1, RPS19

Column: sj-docx-1-anp-10.1177_00048674231201541.docx-4-
Genes (19): RPS13, RPS17, RPS29, RPS16, RPS28, RPS5, RPS26, HTR1E, RPS20, RPS25, RPS27, RPS19, PSMD1, RPS21, RPS23, RPS18, RPS24, RPS15, FAU
